Source: Rummagene, which extracts columns of genes from supplementary tables. Genes are given as human symbols even where the study used another organism, and not in the table's order.

Genes (16): PACSIN1, TTLL2, SLC15A2, AGT, ELOVL2, PLP1, GABRA3, GFAP, GPM6A, CAMK2A, CAMKV, MMD2, IRX1, SLC1A3, SLC6A11, PADI3
Column: 41598_2021_Article_96929.nxml--Symbol
Caption: Based on functional importance genes known to be involved in cell death2**3**  Comparison of DEGs response to NDV in the present study and other in vivo NDV infection studies. LFC stands for log2 fold changePLCXD1SLBPOSTM1DRAM1PARP12SNX10IFIT5P2RX1KAZALD1HPSE2UROC1ROR1FSHRAICDAP2RY8ARHGAP15ASNSTRIM24CDC42SE2BFARST3GAL4MYH10EPHB1

Genes (23): HPSE2, ST3GAL4, IFIT5, PARP12, SLBP, P2RX1, AICDA, DRAM1, P2RY8, TRIM24, ROR1, CDC42SE2, FSHR, KAZALD1, UROC1, MYH10, ARHGAP15, EPHB1, ASNS, SNX10, BFAR, PLCXD1, OSTM1
Column: 41598_2021_Article_96929.nxml--Gene_name

Paper: PMC8413450
